Gene lists read by software from the paper's tables and supplementary files (Rummagene). Names were converted to human gene symbols, whatever the organism studied; row order is not kept.

Genes (916): JUP LATS2 CDK6 TSNAXIP1 TUFM CYP24A1 DENND1A TMEM92 PAAF1 NEURL2 PTER SUFU DYNC1H1 FAM120C SEC61G CCL2 KLHL5 AGA ALPK1 GTF2IRD1 CIRBP IRGQ COA1 RHOBTB2 RPL35A SLC35H1 ATP2A2 CHKA SAMD8 ZNF587 COPS6 MAPDA RAB3IP HR CTTNBP2NL ZNF701 VPS26C STT3B CARMIL1 PENK MORC3 TOP2B INSR SPSB2 GPR63 MAFG FASTKD2 SLC39A3 UBALD1 LRIG3 ZNF324B LRRFIP1 SLC3A2 ARRDC3 TNFRSF10B POLR1E ISCA1 FAM76A PRKDC PACSIN1 CDKN2AIP RPS8 INTS3 BSCL2 MAF BRD1 RUBCN SYVN1 USP19 ABAT KIFAP3 MPHOSPH8 PUM3 AP3D1 EIF2S2 DBN1 DNAI7 SLC20A2 APOM ENSA GCH1 TNK2 UBE3A SRCIN1 CAMK2D EPS8L2 H4C4 PPP4R3B DMTF1 LETMD1 TAGLN THBS1 TPD52 ZSCAN18 LIMA1 DAZAP1 SDCCAG8 DCBLD2 ZNF611 CRHR1 NCKAP5 HIPK2 FAAP20 MPI CA5B WDR74 RNF216 GRAMD2B SCAND3 PLEKHG3 PFKFB4 MAP3K1 FRMD5 ESRP2 STK11IP LRRC20 RARA SYTL2 SLC23A1 COPB1 FUT6 BCL3 DUSP5 IMP3 HECTD4 SLX9 MPZL1 FZD7 ARID3B PPP1R9A GMNC BBLN PYM1 GAREM2 PPL SNX2 RANGAP1 CIPC CCT5 AP2A1 BCL2L1 PEAK1 TK2 CHCT1 NEO1 CCAR2 RRAGD WDR37 DMPK CERS4 YWHAG CXCR4 PTPN9 CFAP92 WBP11 MTA2 CHRNA4 PIK3R1 LIMD1 AMZ2 CKLF-CMTM1 ZNF318 BCAR1 MRPL24 TNS1 TCF12 ACTG1 KLF7 SLC7A1 TMEM176B WHR1 GK5 MRPS9 ANXA4 TMEM268 ZCCHC2 FDFT1 FBXW9 AQR TOB1 WDR72 DPP8 PPRC1 SDK1 TBC1D14 DRAP1 ZFPM1 PTCH1 DMXL1 PGLS CD82 ANKS6 PLCB4 IFI6 URGCP PPP1R3B MROH6 TSC1 BTBD10 RNF169 HELZ AURKB PPP2R5B COX7B FSD1L SWAP70 SLC27A2 SMTNL2 UQCRFS1 CHTF8 MXD1 EFHD1 BCAR3 ELL CLU SPAG7 SENP1 DHRS7B SLC6A13 PIKFYVE RILP EMILIN1 ABL1 NEK9 DYNC2I1 CYB5R3 TRAF4 GAL3ST1 SLC35F3 TTC14 MLF2 PPARA CEP170B HEYL NIPA2 TUBA1B ACACB ACAT1 CSNK2A1 PHLPP2 SLC71A1 ARSA GNAI3 SERHL2 RASSF4 SNAPC1 NDST1 NRBP2 PEX26 DNAJC8 IRF2BPL MED26 SMG8 GCHFR XTBD1 GPRC5C NUCKS1 DHTKD1 RSBN1 SOD3 MED14 AP5B1 VCL IL4I1 JAZF1 HNRNPR EIF4EBP3 PHF14 SRP68 HSP90AA1 RAI14 CNOT6 ANG PITPNM3 CTDSPL2 PADI1 ZDHHC16 FMO4 ITGB4 ZDHHC17 DLG4 CTDSP2 ZFP82 PIGH GNPDA1 STAG1 HDGFL2 PDE9A AKR1C3 COX18 TP53INP1 TSGA10 MESD ATP5F1D FOXP4 CDV3 AGBL3 CLCN3 PLOD3 SVIL PLEKHG2 PFN2 EIF2AK1 SKIL CORO1C PCGF5 MKNK2 CCN5 SMARCC2 E2F6 SRC SLC35E1 ZBTB35 NAGLU B2M SLC25A10 SLC25A36 MERTK SALL1 G6PC3 HCFC1 OTUD7B UBTF DRC4 FYB2 KDM8 ZMIZ1 DBP PDXK SRSF1 RAB1B CIART DDX50 POC1B SARAF EIF4G2 PIAS3 PNISR TMEM243 CAD DLK2 SUV39H1 IRF2BP2 KRT18 WBP4 DIPK1A COX11 ZNF644 ZNF384 FSTL4 ZNF529 ARHGEF10L ABCA5 DUSP6 USF1 FAM185A PDGFB EIF3E SEMA5B CETN2 MEF2A ACBD5 MAJIN HSF4 MLX IMMP2L ANXA1 CLMN H2BC6 RABGAP1 MXD3 CEP57L1 PICK1 VCPKMT SQSTM1 DNAJC28 COPS4 ARFGEF2 TPGS2 PPOX ZC4H2 DCTN1 RASD1 KCNQ3 MOB2 SLC50A1 ARMC2 NAB2 ANKRD31 USP33 DCAF5 CHORDC1 TARBP2 CDCA4 CFAP68 RFWD3 SNTB2 LCN8 ZNF768 TMEM267 NR4A2 NDUFAF6 SYNJ2 SLC2A4RG ILKAP MTMR4 RAB11A TMEM232 PTPN12 MLKL ESPNL ST7 CHST9 OSBPL2 WASHC4 SPRY1 ANKRD2 LCORL HNRNPF SAMD11 EVA1C MAN2A1 TRIM55 AKR1A1 AHDC1 ISM1 WDPCP GPR180 GPRC5B TIGD6 PPP1R36 ALG14 HMGN4 ICOSLG KPNA5 CCN2 H3-3A BORCS6 PRMT2 RNF145 SMAD3 RPLP2 TAF2 GANAB CDH12 CTDSP1 TYW3 ACSF2 ZNF343 RBCK1 RTKN2 ERICH5 CDAN1 ORAI1 SLC20A1 NFE2L2 ODAD1 ACTN1 STAT6 ABR OGDH CSAD GALE HLA-E PRPF40A DNAJB14 CHRM3 PLIN4 PGM2L1 LIFR TRHDE CYB561 GPR157 DEPDC5 RIN2 FBXO11 ACBD6 HMBS CREB3L1 FBXL8 KCNH8 WIPI1 MAN1A2 COQ5 RHEB TBCD ACSL3 EFNA1 PSMD11 SEMA6A ZNF671 EMC2 PIGR KCNQ4 THG1L PMS2 UGT1A5 DHRS4 DDIT4 NENF PSME3IP1 CZIB FXYD2 CYP8B1 EIF2B2 DLG2 IRX3 HIPK1 IPCEF1 LSR MIP ADAM11 DNAJC10 CCDC39 ISY1-RAB43 MSN SLC35A2 HMGN2 HSDL2 USP16 ABCC4 GTF3A ZHX1 ARHGAP6 HEXIM2 PCOLCE2 RPUSD2 RPL18A MED18 LYRM9 UNC5CL ACVR2B PRR12 ARHGEF12 WDR55 DYNC1I2 SLC39A8 TMLHE ARHGAP27 SMPD1 FSTL3 SLC4A8 ATP11B TDRD3 TTC5 RNF166 ANKRD17 ZNRF3 CLDN2 NFYC ENC1 SUCLG1 LIG4 NXNL2 MAD2L1BP USP47 THUMPD1 AVPI1 FAM131A SOCS2 H4C11 TNFRSF1A SRP72 RABEPK CDT1 RABGAP1L DGCR6 CEBPD CSKMT ANKRD11 DAPK1 MCM2 THAP7 TPPP CDK2AP1 KLHL7 TENT5C SHH GBF1 ZNF789 PDS5A PCNT SHPRH STN1 LNPEP SFRP4 PMF1-BGLAP PER3 HNF1A YIPF2 SHPK RNF43 RNF113B ARL1 LMO7 TIMM10 DEXI RNF41 KMT2C P4HB ZNF451 RAB20 PANK4 FZD5 LSM5 MAP3K11 CR1L SLC4A4 URGCP-MRPS24 ZNF75A PLEKHH3 LTBP3 SLC16A2 EBF2 MYO5C LRP11 DNAJB5 EIF5 NADK2 TRAIP GLIPR1L1 ZNF521 LRP1 CELSR1 TSPAN13 DPH5 NUDT16 PRRG4 CXCL2 ATXN1L GATD3 CFAP276 ZMAT3 LRRC47 ZNF324 RGS14 VEGFA ATXN2 PCNA MDN1 AZIN2 KCNK1 XRCC5 PDHB PTBP1 AXIN1 PATZ1 RSPH1 MAPRE2 LSM14B LARP1 ZNF480 ATP11A RAB11FIP5 FBXO3 EPS8 PRRT2 PTPN18 CD99 NADSYN1 PEX5 GALNS PWWP2A FBF1 HNRNPH3 PPARD ACAP3 ZFR ESRRA SUCLG2 ZBTB46 PNPT1 RCE1 ATP6V0D1 RPS13 FBXL19 ZMYM3 UBC XPO7 NCOR1 WDR26 SUMO2 RBM4 NR2F2 SGO1 FER SLC12A9 RPL41 ACP6 WDR59 ATN1 DDIT3 SIRAL2 SHC3 NUFIP2 TLR5 DHX33 AGL C1orf52 GLUD1 PTPN6 ITGB8 KDSR ATOSB PPP4R3A CRIP3 PGP NUP37 INO80 SRRM1 MCM7 FAH ILF2 TXNRD2 PGAM1 PSPH TMEM82 DRAM1 ARHGAP26 CATSPERZ HSPB1 BAG3 MTSS1 POC1B-GALNT4 PRSS12 F2RL3 NHS FKBP10 TLCD2 NELFA CLASP2 TM4SF4 RPS6KB2 RPN1 TANGO2 NABP1 DDAH1 GLYCTK PLA2G6 CARM1 JAK1 HAL CAPN12 GALNT10 MUC20 SLC13A2 B3GNT2 ZNF280D CRY2 ARMC1 TBCCD1 SLC9A8 OLA1 PLEKHG5 SMARCD1 EEF1A1 RASD2 ALG6 KBTBD7 CREB3L4 NARS1 CALR SYCE1L GOLM1 STAM PEX10 PPFIBP1 PRR14L BICC1 SNX33 ATP6V1C1 PURB STRAP ABCB8 ZNF805 C8orf76 SLC22A4 KRIT1 ACTB CDC6 FGD2 PLEC MNT POM121C CARMIL3 TRIQK DYRK2 CLUH SPATS2L PPP2CA MGAT5B ETNK1 PIK3R2 BATF2 WDR36 GPR155 RPL28 MAP1S TLE3 ZNF184 SLC25A1 CLSTN1 UBA2 PRKAG2 ZSCAN25 PDE4D PTTG1IP GPR85 GHR SMAD7 SAMD10 TRPM3 ZC3H11A SLC39A4 NYAP1 E4F1 SFXN4 SPRED1 RPS6KA3 GLI4 SLC22A23 DNAJB1 ARK2N LHFPL2 TXNDC11 EVA1A BARX2 CBLN1 WBP2 UBE2A TMED9 TEAD2 SCARB1 JOSD1 GSK3B HSPA9 EIF4E2 TRMO DYNLRB1 ADIPOR1 LSM6 PIM3 IFFO2 TFRC DMAC2 CIB2 POLH HHAT RAD9A SND1 PGD NBAS C15orf62 CPNE8 FOXO1 PLRG1 EIF3B GPT HSPB8 WAPL ZSWIM4 RBM47 DUSP14 DGLUCY PRDX2 CDHR2 ZNF574 RPL17 DNAJB4 TERT ADSS1 AP5Z1 BUB1 PPM1D GAB1 SPTBN1 SULT1A2 TFDP2 ING5 MDFIC PDLIM1 MRPS30 IRF5 ASB3 RNF19A GADD45A MYBBP1A ZDHHC20 ZNF432 H2AZ2 NEDD4 PPME1 SIX5 ABTB2 LIPA TNS3 ZNF302 APP DNMT3A MT1A TRIOBP PPM1F DOHH DCHS2 RGS9 DUSP3 ZFAND2B SEMA6D AGPAT3 SRSF11 ENTPD2 TJAP1 COG2 FLYWCH2 ZBTB7A CHI3L1
Column: 41467_2023_44159_MOESM4_ESM.xlsx-Supplementary_Data_22-Supplementary_Data_22_Promoter_mutation_we_analysed_in_Figure_7
Caption: conducted transcriptomic sequencing (RNA sequencing; RNA-seq) of 287 Japanese RCC cases, including 258 ccRCC, **1**  Supplementary Data 1–25

Genes (72): H4C4 FASTKD2 MYO5C LCN8 WDR26 TFRC NEDD4 APP RNF145 RNF19A DMPK DOHH DCBLD2 SHH GNAI3 NAGLU SYTL2 BARX2 CLU CDH12 FAH OGDH CHST9 DUSP6 SRCIN1 RPS6KA3 NELFA HNRNPH3 LRIG3 CHKA GMNC DLG4 HNRNPF PDE9A PPRC1 ARHGAP26 GPR155 FER CDAN1 CTDSPL2 GPR63 PAAF1 PLRG1 IRF5 VEGFA RBM4 HEYL TERT ZSCAN18 UBA2 AKR1A1 GALNS SCAND3 IRF2BPL CREB3L4 SEC61G DMAC2 SUFU TSC1 ATP6V0D1 ACACB RSBN1 ARHGEF10L RNF216 PTTG1IP CTTNBP2NL TPPP SLC25A10 ABTB2 PGP PCOLCE2 TEAD2
Column: 41467_2023_44159_MOESM4_ESM.xlsx-Supplementary_Data_23-Unnamed_8
Caption: conducted transcriptomic sequencing (RNA sequencing; RNA-seq) of 287 Japanese RCC cases, including 258 ccRCC, **1**  Supplementary Data 1–25

Genes (57): CBS ACSF3 VHL UGT1A10 BCHE DUOX2 MUTYH APRT UGT1A3 DPYS CEP290 APOE LIPH PYGM FANCA UNC13D PCCB UGT1A8 MMUT PAH TNFRSF13B SLC25A13 ADSL UGT1A9 TYMP HFE GRHPR UGT1A7 SLC7A7 SRD5A2 PKHD1 DBT NR0B2 CFTR BRCA2 SLC12A3 RAD54B FMO3 PDE11A GBE1 UGT1A5 ADA ABCC2 UGT1A1 UGT1A4 ACADM CYP21A2 UGT1A6 PRKCSH SLC22A5 CYP2C8 PAX2 ACADS FANCI BUB1B GALK1 NAGA
Column: 41467_2023_44159_MOESM4_ESM.xlsx-Supplementary_Data_24-Supplementary_Data_24_Germline_mutations_in_RCC
Caption: conducted transcriptomic sequencing (RNA sequencing; RNA-seq) of 287 Japanese RCC cases, including 258 ccRCC, **1**  Supplementary Data 1–25

Paper: PMC10725467 (part 4 of 4)
